Paper: PMC13537188
Gene lists read by software from the paper's tables and supplementary files (Rummagene). Names were converted to human gene symbols, whatever the organism studied; row order is not kept.

Column: RA-OLF-D6RA04813G-s001.pdf-9-1; RA-016-D6RA04813G-s001.pdf-9-1
Genes (5): ADCY1, CD1A, HTT, SLC17A5, SST
